Paper: PMC3913655
Source: Rummagene, which extracts columns of genes from supplementary tables. Genes are given as human symbols even where the study used another organism, and not in the table's order.

Column: pone.0087602.s006.xlsx-Sheet1-Unnamed_2
Caption: 122 significant differentially expressed genes between E2A-PBX1 silenced samples and controls (Table S1 and **Table S2**)  Top 30 down regulated genes upon E2A-PBX1 silencing. Top 30 Genes that were down-regaled upon E2A-PBX1 siRNA silencing are depicted 122 genes were significantly and differentially expressed genes between E2a-Pbx1 silenced samples and controls (up und down regulated genes).(XLSX)  Click here for additional data file
Genes (17): APOE, ARHGAP42, ARL17A, CELF3, CSTF3, CTAG1A, FAM153A, FAM3B, GOLGA8A, GYPA, HRH3, MEST, OR5H1, SCNN1D, SIRPB2, SNAPC4, WNT3A

Column: pone.0087602.s007.xlsx-Sheet1-Unnamed_2
Caption: three experiments which gave rise to 108 genes. For each of these 108 genes (**Table S3**)  E2A-PBX1 direct targets members of the WNT family. ChIP-chip analyses of the E2A-PBX1 direct Targets are shown, among these, WNT16 and WNT1. The genes that have top 500 Max400 scores in at least 2 of the three arrays were adopted. This gave rise to 108 genes.(XLSX)  Click here for additional data file
Genes (60): ABAT, ABCD3, ADAM20, ALMS1, ARR3, ASIC2, ASNS, AWAT1, BRMS1, CATSPER1, CCL1, CIMAP1A, CLPTM1, DEFB104A, DNASE1L3, GAGE1, GAGE6, GALNT8, GINS3, GPX7, GRB14, HK2, IFT27, IVL, KIR3DL1, KRCC1, LEPROTL1, LINS1, LZTS1, MESP1, MIF, MLC1, MT1A, MTNR1B, MUCL3, NDUFS5, NLRP4, NMS, NXF2, NXNL2, OR2W3, PANX2, PEA15, PPIAL4A, PSG1, QRICH2, RBSN, SLC27A5, SPDEF, STK10, TAS2R14, TCN1, TRAIP, UGT2B15, USP17L2, WNT1, WNT16, ZNF302, ZNF554, ZNF587

Column: pone.0087602.s005.xlsx-Sheet1-Unnamed_2
Caption: gave rise to 122 significant differentially expressed genes between E2A-PBX1 silenced samples and controls (**Table S1**)  Top 30 up regulated genes upon E2A-PBX1 silencing. Top 30 Genes that were up-regaled upon E2A-PBX1 siRNA silencing are depicted 122 genes were significantly and differentially expressed genes between E2a-Pbx1 silenced samples and controls (up und down regulated genes).(XLSX)  Click here for additional data file
Genes (25): ADAP1, ARID5A, BAD, CD34, CDKN2A, CLEC14A, DNPH1, FAM174C, GPR153, INTS5, KANK2, MMEL1, MTFP1, MUL1, NAT9, NEK6, PGLS, PLD4, RHBDD2, RUNDC1, SCAND1, SNX8, TMEM102, TOP3A, TTI1
